Paper: PMC8066648
Gene lists read by software from the paper's tables and supplementary files (Rummagene). Names were converted to human gene symbols, whatever the organism studied; row order is not kept.

Column: antioxidants-10-00539.nxml--Gene_Product
Caption: relative to untreated cells. The primer sequences used for real-time PCR are listed in **Table 1**  Oligonucleotide primers used for real-time PCRp53BaxBcl-2SNCALRRK2PINK1DJ-1PARK2β-Actin
Genes (6): BCL2 LRRK2 PRKN SNCA PARK7 PINK1
